Paper: PMC10965397
Source: Rummagene, which extracts columns of genes from supplementary tables. Genes are given as human symbols even where the study used another organism, and not in the table's order.

Column: BSR-2023-1400_supp.pdf-0-Gene
Genes (5): ACSL1 COX6B1 CYP1B1 NDUFA2 SLC11A1

Column: BSR-2023-1400_supp.pdf-2-TRPM2
Genes (22): ALOX5AP AOAH ATP8B4 CYBB CYP1B1 FMO1 HGSNAT HK3 KYNU MFSD1 NDUFA2 NDUFAB1 PIK3R5 PLB1 SLC11A1 SLC2A5 SLC7A7 SLCO2B1 SUCLG1 TBXAS1 TRPM2 TYMP

Column: BSR-2023-1400_supp.pdf-3-ALOX5AP
Genes (5): ALOX5AP AOAH ATP11C ATP8B4 GET3

Column: BSR-2023-1400_supp.pdf-3-CYBB
Genes (18): ATP8B4 CYBB HGSNAT HK3 MGAT4A NDUFAB1 NDUFB9 PIK3R5 PLCG2 SCN3A SLC11A1 SLC7A7 SLCO2B1 ST3GAL1 STARD13 TBXAS1 TYMP UQCRQ

Column: BSR-2023-1400_supp.pdf-4-ATP8B4
Genes (5): ATP8B4 CACNA2D4 CHSY1 COQ5 COX5A

Column: BSR-2023-1400_supp.pdf-4-SLC2A5
Genes (25): COX5A COX5B COX6A1 COX6B1 COX7B COXFA4 CYBB CYP1B1 DSE GBGT1 HGSNAT HK3 KYNU NDUFA12 NDUFA2 NDUFAB1 NDUFB6 NDUFS4 PIK3R5 SCN3A SUCLG1 TRPM2 UQCRH UQCRQ VDAC3

Column: BSR-2023-1400_supp.pdf-5-NDUFAB1
Genes (21): COX6A1 COX6B1 COX7B COXFA4 NDUFA12 NDUFA2 NDUFAB1 NDUFAF2 NDUFB5 NDUFB6 NDUFB9 NDUFC2 NDUFS3 NDUFS4 PPA2 SDHD SLC11A1 SUCLG1 UQCRH UQCRQ VDAC3

Column: BSR-2023-1400_supp.pdf-6-SDHD
Genes (19): COX6B1 COX7B COXFA4 KYNU NDUFA12 NDUFA2 NDUFAB1 NDUFAF2 NDUFB5 NDUFB6 NDUFB9 NDUFC2 NDUFS3 NDUFS4 SDHD SUCLG1 UQCRH UQCRQ VDAC3

Column: BSR-2023-1400_supp.pdf-7-NDUFB5
Genes (19): COXFA4 GRIA2 NDUFA12 NDUFA2 NDUFAB1 NDUFAF2 NDUFB5 NDUFB6 NDUFB9 NDUFC2 NDUFS3 NDUFS4 PPA2 SDHD SUCLG1 TYMP UQCRH UQCRQ VDAC3

Column: BSR-2023-1400_supp.pdf-8-CYBB
Genes (7): CYBB CYP1B1 DGKI DPYSL4 DSE DTYMK FMO1

Column: BSR-2023-1400_supp.pdf-8-HGSNAT
Genes (19): DTYMK FMO1 GRIA2 HGSNAT HK3 IAH1 KYNU NDUFAB1 PIK3R5 PLCG2 SLC11A1 SLC2A5 SLCO2B1 SLCO5A1 SUCLG1 TBXAS1 TRPM2 TYMP VDAC3

Column: BSR-2023-1400_supp.pdf-9-FMO1
Genes (6): FMO1 GBGT1 GRIA2 GRIK2 HGSNAT HK3

Column: BSR-2023-1400_supp.pdf-9-SLC7A7
Genes (20): GRIK2 LYPLA1 MGAT1 MGAT4A NDUFAB1 NDUFC2 NPC2 PIK3R5 PLB1 PPA2 SCN3A SDHD SLC11A1 SLC2A5 SLC7A7 SLCO2B1 ST3GAL1 SUCLG1 TBXAS1 TRPM2

Column: BSR-2023-1400_supp.pdf-10-HK3
Genes (9): HK3 IAH1 KYNU LYPLA1 MAN1A1 MFSD1 MGAT1 MGAT4A NDUFA12

Column: BSR-2023-1400_supp.pdf-10-TRPM2
Genes (21): COXFA4 MGAT1 MGAT4A NDUFA12 NDUFA2 NDUFAB1 NDUFAF2 NDUFB6 NDUFC2 NDUFS4 PLB1 SDHD SLC11A1 SLC7A7 SLCO2B1 ST3GAL1 SUCLG1 TBXAS1 TYMP UQCRQ VDAC3

Column: BSR-2023-1400_supp.pdf-11-NDUFB5
Genes (16): COXFA4 NDUFAB1 NDUFAF2 NDUFB5 NDUFB6 NDUFB9 NDUFC2 NDUFS3 NDUFS4 NPC2 PPA2 SDHD SUCLG1 UQCRH UQCRQ VDAC3

Column: BSR-2023-1400_supp.pdf-12-NDUFB5
Genes (13): NDUFAF2 NDUFB5 NDUFB6 NDUFB9 NDUFC2 NDUFS3 NDUFS4 PPA2 SDHD SUCLG1 UQCRH UQCRQ VDAC3

Column: BSR-2023-1400_supp.pdf-13-NDUFS3
Genes (13): NDUFB6 NDUFB9 NDUFC2 NDUFS3 NDUFS4 PIGF PPA2 SDHD SUCLG1 TYMP UQCRH UQCRQ VDAC3

Column: BSR-2023-1400_supp.pdf-14-NDUFS3
Genes (9): NDUFS3 NDUFS4 PPA2 SDHD SUCLG1 TYMP UQCRH UQCRQ VDAC3

Column: BSR-2023-1400_supp.pdf-15-NDUFS4
Genes (11): NPC2 PIGF PIK3R5 PLB1 PLCG2 PPA2 SCN3A SDHD SLC11A1 SLC2A5 SLC7A7

Column: BSR-2023-1400_supp.pdf-15-VDAC3
Genes (14): SDHD SLC11A1 SLC2A5 SLC7A7 SLCO2B1 SLCO5A1 STARD13 SUCLG1 TBXAS1 TRPM2 TYMP UQCRH UQCRQ VDAC3

Column: BSR-2023-1400_supp.pdf-16-SLC7A7
Genes (5): SLC7A7 SLCO2B1 SUCLG1 UQCRH UQCRQ

Column: BSR-2023-1400_supp.pdf-16-TBXAS1
Genes (5): SLCO5A1 TYMP UQCRH UQCRQ VDAC3
